Paper: PMC3145747
Gene lists read by software from the paper's tables and supplementary files (Rummagene). Names were converted to human gene symbols, whatever the organism studied; row order is not kept.

Column: pone.0022760.s002.xls-table_S2-Unnamed_1
Caption: set and p = 0.03 for the BCC risk gene set. As shown in **Table S2**  The representative SNP information for the two positive control pathways. (XLS)  Click here for additional data file
Genes (21): HERC2, SLC45A2, TYR, TPCN2, CDKN2B, SLC24A4, KRT5, EXOC2, CLPTM1L, KITLG, RHOU, TYRP1, IRF4, KLF14, CDKN2A, PADI6, MC1R, PTCH1, OCA2, ASIP, TERT

Column: pone.0022760.s004.xls-table_S4-Unnamed_1
Caption: and the representative SNPs of all the genes in these pathways are listed in **Table S4**  The representative SNP information for the four pathways with significant enrichment in the BCC GWAS. (XLS)  Click here for additional data file
Genes (95): CALM2, ITGA1, BAIAP2, PDE3B, FLT4, PXN, TNNI1, PRKG2, NDST1, ARPC2, HS3ST3B1, HS2ST1, HRAS, MAPK1, HS3ST1, CHRNA1, ITGB1, ARHGAP4, CAPN1, EXTL1, ACTR3, NOS3, CXCR3, ACTA1, ARHGEF1, ARPC3, ACTR2, PIP5K1B, PDE3A, SLC7A1, EXTL2, GLCE, TLN1, VEGFA, KDR, ARPC1B, PIP5K1A, HS6ST2, PRKACB, HS3ST5, EGFR, AKT1, NDST4, EZR, VCL, HS6ST3, ARHGAP1, ARHGAP5, DIAPH1, PFN1, NDST3, KNG1, ARPC4, MYLK, FLT1, GSN, OPHN1, EXT1, CAPN2, LIMK1, ARHGAP6, ARPC5, HSP90AA1, BDKRB2, EXT2, PDE2A, CAV1, CHRM1, PRKACG, RYR2, ROCK1, ARHGEF5, MYL2, PPP1R12B, PRKAR1B, PRKG1, ARHGEF11, PRKAR2B, PRKAR1A, NDST2, HS6ST1, CALM1, CALM3, ARPC1A, HS3ST3A1, HS3ST2, EXTL3, CFL1, CAPNS1, PTK2, EGF, PRKAR2A, CAPNS2, SRC, RHOA
